Paper: PMC10043005
Source: Rummagene, which extracts columns of genes from supplementary tables. Genes are given as human symbols even where the study used another organism, and not in the table's order.

Column: 41598_2023_Article_31961.nxml--Location
Caption: HERVER1 according to Vargiu et al.37 or LTR15 by RepeatMasker. Above an identity of 9**2**  Sequences homologous to the human + 5.8-kb site demonstrated by a BLAST search with candidates for estimated cis-regulatory elementsABOIntergenic regionIFI27L1GPR158ZNF56PASPMFBXL20MGAT4CENSG00000274492ENSG00000262370SPHK2TDRPADH5LINC02367C1orf141, IL23R
Genes (9): FBXL20 SPHK2 ADH5 GPR158 ASPM TDRP IFI27L1 MGAT4C ABO
